Paper: PMC8160673
Gene lists read by software from the paper's tables and supplementary files (Rummagene). Names were converted to human gene symbols, whatever the organism studied; row order is not kept.

Column: pharmaceuticals-14-00487.nxml--Enzyme
Caption: therefore, a higher toxicity. Examples of substrates, inhibitors and inducers can be found in **Table 4**  Examples for phase 2 DME, phenotypes, substrates and inhibitors/inducers. N.a. = not applicable; NM = normal metabolizers; IM = intermediate metabolizers; PM = poor metabolizers; RM = rapid metabolizers; UM = ultra-rapid metabolizers. Examples are from the pharmgkb database: www.pharmgkb.org, accessed on 29 March 2021UGT1A1UGT1A4UGT1A6UGT1A9UGT2B7UGT2B15N-acetyltransferase (NAT2)Thiopurine Methyl Transferase (TPMT)Nudix hydrolase 15 (NUDT 15)
Genes (6): UGT1A1, UGT1A4, UGT1A6, UGT1A9, UGT2B15, UGT2B7
